Paper: PMC4533938
Gene lists read by software from the paper's tables and supplementary files (Rummagene). Names were converted to human gene symbols, whatever the organism studied; row order is not kept.

Column: 12920_2015_112_MOESM1_ESM.xlsx-ALSPAC_-_All_SNPs_All-Gene; 12920_2015_112_MOESM1_ESM.xlsx-ALSPAC_-_All_SNPs_Male-Gene; 12920_2015_112_MOESM1_ESM.xlsx-ALSPAC_-_All_SNPs_Female-Gene
Genes (12): ACAA2, C18orf32, CDH23, CTIF, DYM, ESPNL, FSCN2, HCN2, MYO5B, PCDH15, SMAD7, XIRP2
